Paper: PMC12041255 (part 2 of 2)
Gene lists read by software from the paper's tables and supplementary files (Rummagene). Names were converted to human gene symbols, whatever the organism studied; row order is not kept.

Column: 41467_2025_59308_MOESM7_ESM.xlsx-5_4_Figure_7BPCA_top_gene-Unnamed_1
Genes (42): MT-ND6, TMSB10, RPL28, RPL19, LYZ, RPS3A, MT-ATP6, RPL3, EEF1G, MT-ATP8, RPL5, TPT1, CD74, MT-ND4L, RPL4, MT-ND5, ACTB, MT-ND2, YBX1, RPL6, MT-ND4, RPL23A, MT-CO2, RPS6, MT-CO3, MT-ND3, RPL13A, CD68, MT-ND1, RPL14, CTSZ, PSAP, BEST1, FTH1, CTSB, MT-CYB, RPL21, RPL12, MT-CO1, RPLP2, APOE, RPL26

Column: 41467_2025_59308_MOESM7_ESM.xlsx-5_4_Figure_7BPCA_top_gene-Unnamed_3
Genes (45): EGR2, TNF, PNN, NPM1, MSN, BRD2, MACF1, HSPA8, PTPRC, SRSF11, RSRC2, EZR, HSP90AA1, PRRC2C, CHD2, SRSF5, B2M, TSPYL2, PPP1R15A, CHD3, PNISR, HNRNPH1, GBP5, HLA-C, TNFAIP3, UBC, BCLAF1, DNAJA1, KDM6B, EIF3A, ANKRD11, RBM39, RNF213, DDX3X, LCP1, KMT2E, NUCLEOLIN, DDX5, MYH9, RBM25, GOLGA8A, SFPQ, FLNA, EGR1, SRRM2

Column: 41467_2025_59308_MOESM7_ESM.xlsx-5_5_Fig_7CD_Fig_S15BC-Unnamed_5
Genes (1884): TRIM6, CCR9, EMP1, ESRP1, SNRPA, CCRL2, NR2F6, STBD1, MFHAS1, APOC2, PIK3CA, MZF1, TPM4, PELO, CCDC106, SLC38A6, EVC2, FBP1, SHANK1, ASB6, SLX9, ACOX3, PLEKHH2, LIPA, PCP2, NCAPH2, UBC, CEP97, DRAM1, JHY, LAMP1, WARS1, TTC23, TCP11L2, ARID3A, SMS, MRC1, IFNAR1, INSL3, AIFM1, GNB3, MAT2A, NLGN3, BCL3, ZBTB40, MYO5C, SDC2, AKR1A1, C1S, TRIM32, ARPC3, GPR82, MICALL2, ENTPD1, RTCA, NPAT, CAMTA1, CXCR4, ZNF418, ERG, PLCL2, CTIF, KCTD7, PALM2AKAP2, CALD1, SLC49A3, SELENOP, ANOS1, SPATA6, MRPS18C, CD63, RTP4, SAC3D1, DMTN, PPIL3, PFKFB3, LFNG, ZNF592, CPM, TMED4, MGME1, PDGFD, IGF2, PCDHGA4, KDM5B, AMIGO1, KIF4B, MYO1G, HLA-DRB1, ATF4, PLAG1, PLD3, SAMD5, MAPK6, SPATA1, HINT1, ZFYVE16, VSIR, ENO1, DCSTAMP, ZEB1, SIK1, CEP85L, COL19A1, GOT1, LTB4R2, SSH3, PRG4, KAT6B, WSCD2, TYW2, FZD8, AVEN, NUP85, ZNF287, WBP1, NSD1, RGS3, FTH1, PPP1R12B, TRAPPC3L, NR3C2, LACC1, ZNF705A, GSDME, CTLA4, RBM24, PPP1R18, PER3, GPC2, LOXHD1, IQSEC1, H3-7, CHI3L1, CDKN2D, LPGAT1, CTSB, SLC4A4, CENPF, MBNL1, BICD1, BKGD, GPNMB, RERE, RUFY4, TPX2, TRAF3, GATAD2A, SHCBP1, DTHD1, CCL5, SPRN, TMEM106A, RASGRP3, RAB7B, SLC38A7, PLPP2, BACH2, TOR3A, PRF1, KIDINS220, TMED9, LIMCH1, IFI44L, ST6GAL1, TMPRSS6, NCEH1, CDC25B, DSEL, ZNF442, TMCO6, RNF141, SAMD8, TPRN, ADPRS, TAF4, RHOBTB3, SLC30A5, MRPL14, MPP7, EIF4EBP1, TLCD4-RWDD3, TPM2, KIF26B, GEMIN7, PDCD1LG2, IRS2, HNRNPA0, TFAP2E, ZNF276, JADE2, SIGMAR1, HEXD, CPNE7, ZNF75A, XRRA1, SLC39A1, ATP2B1, IKZF5, CCDC74A, PLA2G7, PPARG, MNMIP1, PTPN7, TUBB, GPHN, RAB3GAP1, TACO1, PRKCB, DNAJB1, VSIG1, SPTBN1, GXYLT2, NCAPG, MTHFD2, MLLT11, ZNF213, SLC48A1, ANKRD44, FABP5, RAB42, GOLGA8H, SMOX, ACTG1, GLI3, ATG16L2, HOMER3, ATM, SYCE1L, CD2AP, GEMIN2, ARHGEF19, CTSZ, HSPA4, PCBD1, NFE2L2, FHOD3, BBS12, CTU1, ALPK1, DEPDC1B, KCTD15, FGG, JMJD6, MGST3, TANGO6, NCAPH, HASPIN, NFKBIA, SOX6, CHD5, MON1B, IL7, PLA2G4C, KIFC3, ARB2A, NEFM, ADGRG3, PLPP3, GNA11, LDHA, STIL, CACNA1I, DYRK1A, TKTL1, PROS1, CABYR, NKD1, TNNT2, ACVR1B, CKAP2, PLEKHA1, TMEM191B, PUS3, SEMA6B, ZC2HC1C, NCK2, HCN2, CLCN4, SHISA5, EHBP1, KIF4A, ST6GALNAC2, SULT1C2, RCC2, MAP2K6, RASGRF1, PHKA1, RAP1GAP2, DNM1, MLLT6, MRPS6, UQCC3, CD81, SMG9, ILK, CEP126, UNC13B, C11orf71, C9, SCAPER, FSTL1, AARS1, GATA3, TREM2, RIC8B, ANKRD22, SPHK1, RELB, TARS1, NT5M, ZBED8L, ZDHHC20, CAMP, SRPK3, POMC, SYNJ2, FZD5, GCHFR, CREBBP, CLCN7, SH2B3, SCARB1, DAZAP2, SHMT2, BRCA2, ARMCX4, ZMAT2, ZNF888, CD209, IFNG, ARID1A, C3, P2RX5, NINL, VDAC1, SLC1A3, ATP6V1A, TRIM6-TRIM34, PPM1F, DNAH17, ATF5, NHSL2, ANLN, KLHDC7B, TRIB3, PTGR2, SBK1, TMEM167A, RILP, VCP, APOL4, RGPD4, CENPW, FANCA, TNFAIP6, CRCP, EGR2, DGCR8, CFL2, RAB30, JAK3, SSPN, KDM8, LGI4, CPT1B, NKAP, TMEM176B, ITPKB, UQCRHL, CDC14B, SF3B4, HP, SRF, TPP1, SUSD1, DAPK2, SDS, KIF21B, TMEM191C, GPN2, USP43, GRAMD2A, SERPINE1, CCL20, CTSK, TES, TNF, BFSP2, MROH7, C9orf40, FLT1, DUSP1, CALML4, LRIG2, MAGI2, NOM1, COPRS, TLE4, PSKH1, MS4A2, SIGLEC1, PHACTR2, ARHGAP22, DBF4, GPX3, CCNB1, TSPAN15, CD109, PIK3R6, EGR1, RHBDD3, UBE2C, SSH2, FCGR1A, CACNB2, EPN3, CPEB4, TMED1, MED13L, CZIB, CMKLR1, FN3K, ETNK1, CLDND1, REEP2, HEXB, CYP4F3, GTSE1, RIC8A, PXDC1, BRD2, DDAH2, SELENOS, UBR3, SLC47A1, KIF20A, AHI1, PIK3R5, GOLIM4, ECM1, NHSL3, TJAP1, JUNB, DIP2C, RGS16, MS4A1, ULK1, S1PR3, BMAL2, TJP3, PKD1, RDX, TMEM160, TGFBR3, CORO1C, FURIN, RPP25, FCRLA, TAMALIN, CD82, ATAT1, CXCL16, PKM, TMEM256, UPB1, JCHAIN, IFI44, FAM171A1, KCNJ15, SNED1, HLA-DQA2, NOL4L, NFE2L3, TATDN3, SMPD2, ARHGAP18, TOP2A, ALAS1, NQO1, KIF23, TAF10, IGF2BP3, IZUMO4, KLRF1, CENPA, ARPIN-AP3S2, NYAP1, NSMAF, BTG1, PRDX1, HES1, TET2, TBC1D12, EXOSC4, GBA1, TGFB1, ADAMDEC1, RBM38, ATP9B, GSE1, NSG1, HIPK3, GPD1, KPTN, KLF13, ATP6V0B, PHF13, PROCA1, IDH1, FOXP1, B4GALT5, ELOVL6, ICE2, PLCB1, ITGA6, SPATA20, ACP5, NME8, THAP12, SLCO2B1, CHCHD2, NAT1, DHFR2, VCL, SPINT2, STAP1, CIMAP2, PTMS, IQCN, NPL, TXNIP, FKBP2, TFE3, CCND3, PER2, AEBP2, GRAMD1B, NARF, PPP1R10, IFITM10, SYNM, STIP1, EXOSC3, CALR, GM2A, URI1, POFUT4, MXRA7, SLAMF8, PXK, PLCB3, TESC, PDE4DIP, ADD3, RBP7, MRAS, MPV17L2, SH2B2, ATF3, CYP27B1, INPP4A, SWAP70, HSD3B7, SETD1A, TNIP1, SH3BGRL2, MBD5, ORM2, TMEM217, FADD, HAMP, MTMR1, RAB29, RPL6, ULBP3, GRK6, PIEZO1, LCOR, VIPR1, PRDM1, ZNF540, DUSP23, ZBTB43, HJURP, FAM110A, MYCBP2, LRR1, AGAP3, MYADM, SLC5A3, SEC61G, PPP2R2B, NSMCE3, HPS3, DNAH1, DDR1, TDRD7, SPTSSB, RASSF3, CCDC59, GTF2H1, MXI1, NHLRC4, SNX30, PIPOX, TAGAP, CBY1, EFCAB11, PPP2R3A, ANXA6, ANGPT2, TSEN54, ECE1, RNF25, ARHGEF35, SUSD4, LDHD, NUDT2, PBRM1, DNASE2, C10orf143, HLA-DMB, SIAH3, TEX14, KLRG1, TGM2, PSTK, PFDN2, TMEM140, NDRG2, LIMS3, TIPRL, KIF2A, P2RY6, CIITA, CD19, FUCA1, CXCR3, PIK3AP1, DAB2IP, GALK1, TNFAIP8, PIM3, MBOAT2, TIFAB, EXTL3, ADPRM, ARL4C, CD58, PIH1D1, GPR18, CPNE3, FCRL2, HES6, UBD, C16orf96, NXT1, TNIP3, CDC42EP1, LIMS4, SLC29A2, SNF8, TCEANC2, ATP6V0D2, EPOP, FAAP24, PDPN, MYBPC3, SYNE2, ACAA2, ZNF691, PCSK1N, BCL2, TGFBR1, RPS6, CMIP, NPIPB15, PRDM11, NEK6, SP3, SMC6, HK2, ADCY9, DBI, PILRB, PARVA, EXOSC5, STAC, TP53, PSRC1, ZNF736, GCNT1, GNLY, KIF22, NDUFS6, TRIP10, DNMBP, CREG2, SLFN13, VPS25, IFI6, SLC7A11, RIPOR2, ORMDL1, DNPH1, SUV39H1, PLAC9, STARD3, TSHZ1, ERBIN, FCMR, TRAM2, ENKD1, ZNF121, CTAGE15, EBF1, RAB34, IFFO2, EHD1, LRRC2, VDR, ARL6IP1, PKD2, METTL16, AXIN2, VTI1B, APOBR, SUCNR1, CALU, FKBP3, ARTN, MALT1, UROD, OGFRL1, TNFRSF13B, GPR75-ASB3, CTSD, GBA2, TPI1, ASMTL, NRP2, DOK1, SNX20, ABHD8, TMEM208, PMEPA1, SLCO4A1, NEDD9, ACAP2, ZNF407, PDPK1, ADARB1, RDH16, PLXDC1, TBX6, MYDGF, THRA, POLE3, CD160, BPHL, MTCH1, ATP11C, BATF3, CD244, CRMP1, CHLSN, A2M, RASSF7, TNRC6B, ARHGAP11B, NEK2, SPTB, ILF3, KCNK6, ATP1B2, BEST1, MT-ND2, SFXN3, MT1E, SLC16A7, PTX3, ATG101, MOB3B, CYP2S1, APOC1, INPP4B, NPTN, CCDC30, ADARB2, FCSK, RRP1B, PHLDA1, ZBED2, RACGAP1, FAM167A, ADGRG1, NBEA, PRDM15, CDYL2, VCAN, ZMAT1, NAB2, CXXC5, ITCH, VWF, BMP8B, TMEM109, RGS9, NAA38, EPC1, EPHB1, KDM4C, GH1, HELB, SLC43A3, VSIG10L, LTB4R, LANCL2, OLFM4, ADAP1, CCL2, C11orf65, MYH1, CENPU, TFPT, PPP1R13L, THAP1, GADD45G, CDKAL1, TMEM265, ZNF615, SLC1A4, SPP1, ZMYND15, CPT1A, RGS14, TFPI, CLC, ZNF618, ATRX, MKI67, TSEN15, HLA-DPB1, ARL5A, MYBL1, PSTPIP2, PRR29, UBE2E2, SDCBP, LAMB2, MRPL41, SC5D, RYR3, LPP, EIF3C, DPF3, PPFIA4, KIF18A, DNAJB4, GPR137B, FCGRT, NR4A3, EPB41L1, BPNT2, PPP2R5A, ABHD6, RNASE3, AIRE, ACOT11, SERPING1, S100A12, ENPP4, EXOC6B, CD93, TNFSF8, GRHL1, IFITM2, PLEKHH1, CSF2, CRTAM, C11orf21, PDE4B, GCNA, ARL4A, PLEKHN1, TMEM187, TNFRSF10A, NUPR1, PDRG1, CLDN23, DCANP1, ACSM3, SLAMF7, ANAPC10, GCSH, PLIN2, AREG, IDH3G, SPDYE2B, HDIP1, FOXK1, SDSL, GPI, MMP9, E2F2, ELL2, CIMAP1B, TLR3, ADAM9, IL4I1, ANKRD33B, SIGLEC12, TSPAN32, ACE, WIPF2, TRIM33, NUP210, GNG7, SAMD14, TIPE1, MITD1, KLHDC8B, HSPB1, RORB, TLE5, CBX6, ZNF462, TASOR, BRPF3, COL6A6, FHOD1, HES7, ALDOC, GK, RHEB, B3GLCT, ALOX15B, SLC33A1, SYNPO, ASB2, RNF125, SLC27A2, RALA, NRIP2, SAMD9L, LTBP1, SPC25, SYTL1, HRH4, SCAF1, SLC35E2B, LPCAT1, TBC1D30, AP1G2, IL21R, PYCR1, DBN1, FAM184A, ODAPH, TPST1, CLOCK, OPHN1, PSAT1, SEC24A, NAT14, TMEM63C, PRSS21, TBC1D3B, POLR2J2, TNS1, BUB1B, PADI4, MPST, RWDD3, BCAR3, TMEM164, WIPF3, FAM78A, CEACAM8, TP53INP1, SIL1, OXNAD1, EXO1, GPR84, LAP3, IL7R, FBXO3, TMEM150B, SLC41A1, FXR2, BMP6, ZNF20, TRNT1, PCDHGA1, MRPL28, COPB2, IKZF3, COL23A1, LAG3, GIGYF1, TAF13, COL6A2, PHF7, ICA1, TNFSF13B, PRR12, TMC8, MAOA, BTN2A2, ANKRD35, C2, CDC42EP3, PALB2, NECTIN4, CCR1, MCTP1, KCNN4, TUBG1, RASGRP2, PLA2G10, ALKBH1, CCL22, CYP1B1, HECA, FOXO3, TENT4B, ACOT7, EPC2, GZMA, KLHL7, PEA15, CCL24, TMEM219, CTDSP2, TICRR, ELL3, ASB13, RASGRF2, ZNF625, COLQ, SCUBE1, TMEM131L, ENAM, FAM53B, RCC1L, CCR6, PDZD7, GABARAP, SLC30A4-AS1, PSMD14, CAPG, PLOD1, SKA2, IL10RA, SOBP, ZNF771, TRIM35, ITGA1, DAGLB, SDF2L1, RASAL1, KANSL1, SDR42E2, SH2D3A, URB1, TMEM41B, TENM1, CCDC32, ATP6V0A1, LEAP2, SIPA1, ZDHHC18, DRC2, TREM1, ATE1, SCN3B, GRINA, ZNF571, FTO, KIF5C, GLO1, AIM2, STARD4, FGGY, CREG1, ATP8B3, CYTH3, IL2RA, MBD6, EPHB6, TMEM116, SAMD3, NR1D1, INO80E, ASF1A, CDK1, SPR, ZNF41, RTKN, TNFSF15, KIAA0513, ZFHX2, FOSL2, GATAD1, HAUS1, KLHL6, PAX5, HIC2, GPR152, CDC20, MTOR, CLN3, RPF2, POU4F1, LGALSL, PLEKHO1, ACO1, HMGCL, FLI1, OTUB2, RBM27, SPESP1, EEFSEC, DDX39B, TUBG2, STMN3, SERPINB6, SSX2IP, PSMA4, EGR3, PACSIN1, RTP5, JADE3, FBN2, PTGR1, LYSET, FLNA, PILRA, SNAPC1, PTPRC, RFTN2, TSHZ3, PLEKHG1, SIN3B, KIF18B, EPB41L2, SLC11A2, PLEKHO2, GPR68, ERMP1, ECD, CDK2, GNG10, RPL41, RASA4B, TFRC, MGLL, OAZ1, PSMC2, CCND2, TCOF1, CBR1, IGSF9B, SRXN1, SOCS2, ASB3, RBMS1, CDCP1, MLEC, RENBP, HLA-DPA1, NLRC5, LGALS3BP, VCF1, ZC3H8, TSTD2, PIR, BST2, ATR, CYTH1, GLUL, SNX8, DUSP10, YIPF5, ARHGEF5, SPNS3, ARHGEF18, AMN, CD80, PRDX4, HYKK, MED19, LHFPL2, PIK3R1, MYO10, ZFP69B, DOCK4, FOLR2, NOP10, METAP1D, PGAP3, ADGRA3, HELLS, PCSK6, ETFB, NBL1, TNFRSF10B, FBLN7, ZNF544, RMI2, STMN1, NECTIN2, TMEM237, PIANP, PANX2, VWA5A, USP50, LIMK1, FANCM, GSTM1, AGO1, MFSD12, PTCH1, NCDN, PRKD3, PCGF1, MYLIP, THBS3, PPP1R3B, DNAJA1, CCZ1, ZNF678, MAP3K1, ACKR2, HLA-DQB1, ZMIZ1, EZH2, SLFN12L, ZNF101, ZNF783, MNT, TUFT1, SNX18, TUBA1B, SEMA7A, TOB1, ZNF484, ABHD12, GNA15, NRG4, S1PR1, STK32B, ARFGEF2, PELI3, RGL1, TEAD3, DDX20, MND1, SRGAP3, NRIP3, CYB561A3, NOLC1, HPF1, STAT6, BHLHE41, ETV5, ZNF808, DTNBP1, SVIL, FAM111B, AGRN, IL10, MRPL47, AHNAK2, CDK2AP2, UGGT2, DDIT4, ING4, HDAC4, SDF2, SAMSN1, MX2, FAAH2, TRIM34, PROX2, ITGA4, KLF2, B3GALT2, NUDT14, PMFBP1, GP1BB, MYB, RNF126, LSM2, SLC41A3, P2RY8, CDKN1B, CD274, L3MBTL3, ICOS, NOP9, NAA20, SLC6A6, IFT54, METTL17, ATP6V1B2, TANC1, NINJ1, CNTNAP3, UHMK1, CD2, ANO9, NCOA1, CCDC14, SIRAL2, C2CD4D, LRRC25, RPL39L, FZD1, H2AJ, ZNF696, GAPDH, DLL1, SQSTM1, BCKDK, ARMC9, LMNB1, CLSTN1, APOBEC3D, ELF4, ZSCAN9, CDK5, PRELID3A, DSN1, MED7, ZNF559, SHB, PHTF1, PDZD2, ACSF2, PLXNA2, RASSF8, MAN1A1, ZNF177, MCOLN2, LACTB, NT5DC2, SOD1, CEACAM1, ITGB8, LMNA, CNIH3, C1R, MPZL2, IL6, PSMA5, ACOT13, LNX1, TCL1A, TRAF1, DEMA1, EPAS1, PLAAT3, SPTBN5, SATB1, PTPN4, LOC102723407, MMACHC, GMPPA, TBC1D22B, SPIB, PDP2, TNFRSF9, ZNF853, GRPEL2, KIAA0930, ICAM2, CHIT1, GSN, FAM47E-STBD1, PI16, HSD11B1, CCDC88C, ADGRE5, GPX4, OPLAH, DAZAP1, MATCAP1, GBP2, VEGFB, CSF1, SLC25A20, RGS2, RAB33A, SKIL, MINPP1, FAM228B, ABCB6, E2F8, STRIP2, PLEC, OSM, FAM53C, BSPRY, DIS3L2, GNB4, PDE6G, GIPR, KMO, LILRB5, DNAL1, TCF7, SHOX, CALM1, CHCHD1, SLC68A1, SDC4, BCL9L, ZBTB32, DNAJB11, ATG9A, CXCR6, MITF, RAB13, RBPJ, RCAN3, PRMT1, CHRFAM7A, PI4KA, CLEC6A, HLA-DQB2, MYBBP1A, SFXN4, RPS26, ST6GALNAC1, PTGER2, HPRT1, DYNLT1, CABLES1, HMMR, ITGB1BP1, DSCC1, MS4A4A, NAXD, ELN, KMT2D, SP100, POU2F2, BCAT1, CCDC163, ADGRE1, LIMS1, MTCL3, AHRR, TXNRD1, BLOC1S1, APOL2, AMOTL1, RCL1, CTSL, NCR3LG1, ZCRB1, FAM234B, TBC1D3L, HLA-DOA, LMNTD2, DOCK11, CABP4, CBS, PIGO, LGALS3, PMP22, DHTKD1, MMP23B, MT1F, LRRC14, BAZ2B, PROSER3, BATF, UBE2A, LAPTM4B, COPZ2, CTTNBP2, PNMA1, ZWINT, LYPD3, NCF4, CLU, IGLL5, KIFC1, NDUFB7, TMEM138, ACYP1, CLMP, EFCAB12, FBXL8, PAX8, FGFR2, TRPM4, DAB2, STIM2, SLK, COXFA4L3, ZNF44, EFR3B, COL17A1, NDUFA3, MSL3B, GRM2, OGDH, CPOX, RPP30, NFKB2, RFTN1, SLC39A11, MDN1, ZDHHC21, SPPL2A, KIF24, CCL8, FADS3, CHCHD10, CLSPN, MFAP1, DNAJC16, XPO7, AHCYL2, TMEM63A, KIF6, NR4A2, AKR1B1, TYMP, GSK3B, RNASE6, SOWAHD, RAB44, TALDO1, ACTB, AGPAT1, GMPR, TMEM132A, SLC17A5, BCL11B, LAYN, BBS4, NIN, RHOQ, FAH, POLR1G, H2BC21, ZNF32, UPP1, IRF4, CD38, GJB2, TCEAL9, TACC3, HAVCR2, ENG, SLC29A3, YARS1, MAPK7, PGAM1, ACCS, CDH2, C9orf78, SLC67A1, UBTD1, SPATA22, COX7B, KHDC4, MRPL19, DKK3, NFKBIE, NELFA, TIGD6, FOSL1, TMEM25, ITGA2, EVA1B, PLXNA3, PLEKHG3, COMMD3, CDKN3, GPC4, TIAM1, TSPAN18, IQSEC3, NAA25, SH3PXD2B, KCTD6, FANCF, MOCS1, TNFRSF10C, PDZD8, F3, EXOSC7, EFCAB10, FAM114A1, MGAT4A, HIP1R, EIF1AX, PTGFRN, CARMIL3, D2HGDH, S1PR5, ZBTB38, NOTCH3, IL18R1, EMC1, PRTN3, HSPA8, H1-0, SLC2A8, SLC41A2, TDRD6, MZB1, DOK5, PLAC8, PDE7B, LTK, ATP8B2, CASP7, MTLN, IDI2, CAPN2, MPRIP, GZMB, GPR19, FZD7, FPR3, FASLG, TRAFD1, TSPAN4, PCOLCE, ZNF440, NDUFS5, OSBPL7, EAF1, KCTD11, RND1, TP63, WWC2, KCNJ14, TMEM229B, CD47, POU2AF1, FAM167B, MAP10, ADAMTS14, TXN, GALM, SNRPC, ADAM28, ENPP2, IL3RA, HIF1A, RYBP, ALG10B, CACNA2D2, ABHD4, OTULIN, CDHR1, ZNF703, C5orf34, CDC14A, OLFM2, ALMS1, PRKAG2, ABCF2, RUNX3, PSPH, INAFM1, BACC1, P2RX4, MYO9A, ASGR1, ZFP36, DNMT3B, CD74, SOX4, BBOF1, PRXL2B, PLAT, CD79A, TMEM67, GTF3C1, SMC2, CMTM3, CLEC17A, TSC22D3, DNAJB5, PRSS27, NEK10, DLEU7, BAZ1A, HMGA1, ZFP36L2, GPR162, APOBEC3H, SEC11C, EFCAB8, KIF3C, DDIT3, TENM3, FAT2, YJEFN3, NDRG4, TPRG1L, PIF1, EIF2AK2, COQ9, APPL2, VDAC2, DZIP1L, ATP6V1H, PROB1, TGIF2-RAB5IF, CEP72, TMEM51, LAMP2, CD276, CALCOCO2, BIRC5, CFB, PRKCE, KLF12, SYNE1, ZNF318, TADA2B, HTATIP2, FBXL22, ATOX1, GARRE1, PDZD4, CDC42SE1, CYTIP, GGT5, DNAJC28, TNNT3, NUSAP1, TMEM44, HLA-DRB5, MYO1C, ZNF639, ZNF66, CYP46A1, C15orf61, ROR2, HELQ, CACNA1D, AHNAK, DOCK6, PRXL2A, EHHADH, FCRL5, TTK, DYNLT2, UNC45B, SETD1B, P4HA2, B3GAT2, TRPV4, PPP4R2, SLC9A7, ZNF311, SPRY4, PERP, CAMLG, CFH, CCL17, TTC38, TMEM45B, PDE4A, ATG2A, KIF2C, PXN, CENPM, CDT1, TIMD4, IL1RAP, TMEM91, OCEL1, BMF, COBLL1, EIF2S2, KCP, SLC50A1, ITGAE, PHF23, LIG1, IKZF2, NR1D2, BAG3, CTSH, FAM20A, PGGT1B, TLR5, IFI27, CA5B, KLF3, CXCL9, HIC1, TECR, CMYA5, NFKBIZ, ALDH7A1, RFX3, HMGCS1, SLC1A5, SYT15, ADCK2, MICOS10-NBL1, CDH23, C1orf216, PDGFA, SASH1, TRAT1, CD22, CCDC28A, KIF5A, HLA-DMA, DUSP4, PRKAG1, PPID, LCN12, PER1, CD40LG, ZMYND11, CCR4, STN1, SLC27A1, FCGR2B, ARHGAP21, ENDOG, CD55, FTL, RNFT1, AXIN1, CARNS1, TUBA1C, MMP14, ATP6V1F, CYFIP2, NLN, TTC24, RRAS2, KAT2B, CSTB, LEPR, ITPRIPL2, WNT1, APOL1, HDLBP, PPP1R14B, BANK1, HMG20B, MATK, FCRL1, ANKLE2, MAMLD1, IFT81, TTC39B, AGAP1, LGALS1, CREBRF, PHC1, ZBTB20, FKBP9, CTNND2, SCRN3, STEAP3, VMP1, TNFRSF13C, S100B, TMSB4X, FKBP4, HSPE1-MOB4, CKB, DNAJC5B, FBXL17, DDX56, ACTL10

Column: 41467_2025_59308_MOESM7_ESM.xlsx-5_5_Fig_7CD_Fig_S15BC-Unnamed_15
Genes (1176): INTS5, ZNF790, ZNF32, MYBL2, SMYD4, FGF17, PIGU, CCNQ, ACBD6, NT5DC4, CCDC144A, NBPF3, DPP7, MZT1, HNRNPH3, DIPK1B, GTSF1, MIA3, C9orf78, MARK2, CEP170, CXCL5, CHAF1B, NONO, SLC48A1, STRADA, MEP1B, LMNB2, PCNX1, ANP32E, POLE2, GLDC, P2RY8, TPX2, KLHL22, TLR9, HNRNPA1, SDAD1, SRP19, NSF, CLTB, ATP6V0A1, ZNF682, WDR76, PPP1R14B, OXCT1, GCNT1, DGCR8, CENPU, OTULINL, MDH1, YEATS4, AAGAB, FKTN, LRRFIP2, PDS5B, RHOT1, GIPC1, FNBP1, DDX19A, CDCA3, DDOST, MAP2K1, CLEC2B, IKBIP, PSMC3, RBM15B, PGGT1B, LCTL, ZNF850, PDZD11, RABEPK, MICAL1, ERH, HNRNPM, VBP1, ERAL1, DNAJC9, STAC, CD70, RAB15, DBN1, KHDRBS1, RTCB, DCAF8, PPARG, RAD21, ZNF366, NBPF19, DNAJC16, HERC2, SKA3, ARSD, SPACDR, PMF1-BGLAP, KASH5, ACACA, GINS4, ZNF445, KRABD2, OPLAH, DEPDC1B, CHEK1, PCNP, LHFPL5, MRPL50, BCL2L14, TRAPPC8, ATP5MC3, FBXO8, FBP1, SSH1, CHIT1, UBR4, ZDHHC13, POLQ, CCR2, TOPBP1, GHITM, SMG1, RRM1, IBTK, TMEM53, TES, PIMREG, DNAAF11, GALNT2, ESPN, XRCC2, PDXDC1, MAMDC4, SPDYE11, DARS1, FHAD1, DMXL1, AURKA, ANO9, UCKL1, HMGB2, DNAJB13, CTDSP1, DAZAP1, PLCXD1, RECQL, KNTC1, CRYZL1, PPIA, ALOX12, ATAD3C, FCHO2, TICRR, ENPP3, MSH4, DCBLD1, SMC2, LRRC56, KDM4C, PGLYRP2, CDK10, OR52B6, MIS18A, OCIAD2, TRANK1, NOMO1, ALS2, HUWE1, CYB5B, NUPR2, MTM1, NBPF10, ACOX3, TMOD3, POMP, LPL, NBAS, FNTA, SPDL1, SELL, OCRL, INTS12, CAST, FRMD8, ACTR10, BAD, NBPF14, BAG1, UNC79, IL15, CFAP58, LY6G5C, CCDC18, C12orf75, ZNF17, CD200R1, ARR3, MAPKBP1, ANKRD36C, ZNF155, ANKRD27, NSDHL, STMN1, ZNF451, ZNF611, TSSC4, MTUS1, SFN, RNF169, FAS, ZFHX3, MAPK9, MKI67, KIF4A, GUK1, PLAAT3, ADAM29, OXTR, NUDCD2, CRACR2A, CENPA, MCM10, RFC4, TRIO, GNB3, CDC50A, NOMO2, KIFC1, ZNG1E, BET1, MAD1L1, RSU1, NMNAT1, SUPT16H, SPCS2, SMAP1, ITGA7, TYMS, MFSD12, MYL6, CLDN23, PHEX, DUSP22, ACAT1, PHF7, HDHD2, GOLIM4, CEBPE, JRK, TBK1, CKS1B, FOXM1, NOXO1, CDC42, DEF6, BBS9, CDC37L1, CCDC15, NDUFV2, RCC1, TRIM59, PPIG, POMGNT1, ZBED2, ADRM1, MYBL1, TBC1D1, HERC1, BCL2L12, DOK2, ZSCAN21, ZNF709, DCAF4L1, GOT1, SLC52A1, E2F4, KIAA1671, ACTL10, ADGRG1, TMSB4X, BRAP, PARP4, PIR, MFF, INVS, MTA2, MRPL13, LBR, NUTM2B, NMI, GOLGA7B, ANKRD42, FNIP2, NABP1, LYN, RAB6A, APIP, MAP3K10, PSRC1, DPY30, ATG5, ZCCHC9, MRPL51, CCDC91, EPN3, ADAMTS7, IL7R, FAM193B, GNS, BIRC5, SLC4A1AP, SEC61G, KIF18A, CHCHD6, ANO10, ZNF311, ZNF75A, APLF, CKAP2L, TRAPPC4, NUP133, C21orf58, TLR8, EFL1, CYBRD1, PDCD10, CBR3, ZFP92, GRID2IP, TXNDC16, SLX9, TMSB15B, ARPC5, SPATA7, SLC18B1, ELMOD2, NOX5, EMC1, PRICKLE1, PTPN12, FAHD2A, COG1, TMEM238, ZNF367, NPM2, MND1, GSTM4, PCLAF, MFHAS1, CCDC82, ABHD17B, DUSP28, TIPRL, LYSMD2, NPL, TMTC4, HMBOX1, SRSF9, SGO1, SMCO4, MRPS7, PSMC5, DONSON, SYNM, FAM167A, GTF2IRD2B, FAM135A, OPN1SW, HLCS, TXNDC9, SSTR3, GYG1, YY2, KIF20B, KNL1, MRPL22, TK1, SGO2, ATP5F1C, CCDC146, ABHD10, GBP6, SPAG7, RUMY4, PLGLB1, DDAH2, DNAI4, NKTR, PAX8, NSFL1C, TPI1, ZFC3H1, IRF2, HSD17B11, KTN1, SHPK, VSIG8, OTUD7B, B3GAT3, NOL7, TRAPPC5, SHLD3, ATP6V1G1, EPB41L2, ODF2, SNX4, AP1M1, NBPF11, SMPD2, ARMC9, EIF2S1, POLA1, GANC, JSRP1, DNAJC8, ZNF649, PPHLN1, GNB1L, RPS6KC1, ZNF490, ZGRF1, RBBP4, IFT20, SF3A3, C11orf58, AMZ2, ANKRD54, BUB1B, NCAPH, SLC22A15, THOC3, BUB3, MPPE1, KAT2B, COX6A1, DDX1, ASF1B, ZNF570, ANKRD36, MAN2B2, TRAIP, HCCS, OSTF1, CDKN3, ANAPC10, CALM1, DGKI, SLFN12, ZNF268, KIF15, MKNK2, PSMD9, BCL2, GLS2, ZNF600, SPDYE9, GGT1, CYS1, HDLBP, KRT73, LAMB3, AP2B1, PGAM1, TCEA1, ZNF101, EPSTI1, C5orf15, CCDC30, OIP5, SIT1, EDF1, HSD3B7, AKNA, CLHC1, BTAF1, IFI16, C6orf52, EXOSC9, NAA25, LRRC57, PRR11, UBE2T, ENOSF1, EDC4, HNRNPA3, NOL4L, SP100, RHNO1, LRRC2, SLC13A4, POLR2K, CAP1, GPR82, POGLUT2, RPA1, ALDH8A1, DCTN3, FIZ1, MCM2, DCLRE1C, MELK, DERA, FBXO45, TRIM73, HAPLN3, NUP37, HIGD1A, SLC30A6, NPTN, UBE2J2, PECR, DNA2, LRP8, YWHAB, ABCD4, HJURP, ASB8, DNALI1, VPS26C, KCTD5, GMFG, DHFR, ACTR2, ARHGAP19, ATAD5, SMC3, SLC22A5, CKAP2, PRRT2, MCM6, XRCC6, BRWD1, BTBD1, HNRNPA1L3, UBE2A, UBR2, PGBD3, MRPL39, GSAP, NUTM2E, MYCBP, ENTPD1, E2F8, ACSF2, SNX17, NSMCE1, KIF26A, ANGEL1, ECM1, CENPL, EXOC2, DLGAP5, CRAMP1, CCNB2, MTHFD1L, SPDYE8, SPESP1, PEX11G, EDEM3, RAD51AP1, MARF1, RNFT1, HIP1, GARNL3, KIAA0825, MDGA1, SARNP, CAMKK2, SEMA4G, MYL6B, FNBP4, TRMT10A, SRP14, CWC27, XRCC5, CBY3, RNF34, ADSL, COQ7, RAB19, NDUFS5, EVC2, ESPL1, CCR7, IMMT, CENPQ, SLC12A7, TUBB, SQOR, KCTD20, SPATA32, IL9R, MRPL48, TTF2, POLE3, NBPF20, CCDC167, SLC67A1, MICB, RAB6B, MCM4, CCT5, PHTF1, RNF14, TOP2B, LIMA1, CDCA8, XKR6, ULBP3, CD209, ITGB1, HNRNPH2, FBLN7, LSM14A, RBM41, TMPO, CMPK2, OXCT2, LZTS1, HMGB3, HGS, ZNF726, LIG1, ARHGEF10, BECN1, RB1, SAE1, ABCE1, VCF1, STX10, CENPW, DCDC2B, HYAL3, MEGF8, PLK1, GDPD3, CENPH, EEF1D, SHLD1, SFXN1, PTMA, DLX4, FHOD1, CBX3, SV2A, GINS2, NUBPL, CHMP2A, SPDYE18, MT1F, GFER, TAF1B, MYH1, ATP8B3, UPB1, LTB, ZDHHC21, NBPF26, DEGS1, ABHD2, CDH20, NAP1L4, CPLANE1, SULT1C2, ZNF564, ICE2, GBP1, CDC45, ERO1A, HMMR, DPP4, CDKN2C, TMTC1, SLC35D2, EEF1AKMT2, MZT2A, GBP2, DMXL2, DOK5, POLR1D, COL25A1, HERC5, PEX19, ZIK1, MIMS2, GLIPR1L2, NDC1, GNB1, USB1, HMGN1, PPP2R2D, TIMM10B, WASHC2C, EIF3C, ZMYND19, MX1, GEMIN2, FRG1, SLFN11, MYH6, TRIP10, PKIA, CPAP, RMI2, COTL1, GPKOW, SH3KBP1, SRPRB, P2RY10, SDHAF1, WASHC5, POMC, YBEY, THAP1, PTTG1, EIPR1, CNEP1R1, PSMA7, HLA-B, CLEC5A, ZNF700, BAZ2B, UVSSA, NOP16, MAP4K2, KIFAP3, PFDN1, DKC1, MAD2L1, PAX6, BMS1, CUX1, MAPDA, ABCG2, CARD14, ANAPC11, WDR45, NPHP3, KIF23, ZNF581, PSMC2, NECAP2, PUDP, TMEM165, MAF1, ATG7, CHAF1A, PCNA, HMGB1, ZNF609, STXBP3, RFC5, VDAC3, FBXO43, DAP3, ENSA, NCAPG, SGSH, PTPRCAP, NUTM2G, NCAPD2, PPP4R1, SUMO3, AIFM2, FAM120A, IVL, RAB23, PHAX, SPDYE10, GIMAP2, TCF12, H2AB3, RARS2, DTL, SPC25, PMF1, ZNF142, UBR7, NCOR2, ANXA7, DUS1L, RAD51, CDPF1, CORO1B, PRRC2B, UFSP2, PRKAR1B, MSR1, CBFB, HNRNPU, KIF2C, HNRNPA2B1, IL22, RAPGEFL1, DTNBP1, ENO2, LARP7, WSB2, JAML, AQP7, RNF40, UGP2, PSMD7, EBP, C1orf159, ATXN2, TSLIG1, NME7, SGPP2, SSBP1, SLC25A24, PARK7, API5, CMTR2, IK, DRC11L, NUDT21, GINS3, CORO2A, CREB3L2, HNRNPF, MYD88, STXBP2, ANKRD13C, TACO1, CNOT8, PDCD2, ORC6, INCENP, C3AR1, OTUB1, NLGN4Y, DCPS, GCC2, HARS1, RBM5, E2F2, UIMC1, NDC80, TBC1D4, WBP4, DCPH1, CAPN1, SLC28A3, PTBP3, SMC4, RAB42, KLHL8, PLB1, PSMA5, TTK, GTF2F2, ANAPC7, MRPL44, IFI44L, THEMIS2, ZNF320, PLA2G4A, DEK, TIPIN, TAF7, GZMA, VPS53, FBXL5, KCNE3, HIP1R, PIGV, SSR2, ERI1, ERAP2, NDUFA9, DNAH1, CCDC77, ADTRP, CARHSP1, RNASEH2C, CDC25A, UBA2, FTSJ3, HNRNPAB, MRPL32, HPGD, MTURN, MRAS, MLYCD, VASP, FAM149B1, CDCA5, SET, C14orf119, MYO19, HLF, CCPG1, GPSM2, ADAM9, ALYREF, PHF11, PINX1, MAP7D3, ELMOD3, C9orf153, ZNF875, TRIAP1, CCDC88C, NEK11, EFCAB6, MRPL54, TTC17, SMYD3, BOD1L1, COA6, ZNF532, CARS1, TACC3, TRIR, CCDC88A, NME9, CNTROB, VMAC, SF3B6, DDX28, TTF1, MPHOSPH8, CD9, AP1AR, MCM3, AURKB, USP1, PGAP6, CADM4, RBX1, CCT8, MIB1, PDE4DIP, B4GALNT1, PTPRA, MFN1, PDCD1LG2, NUF2, FEN1, DCP2, BRCA2, STAC3, TSPYL1, ZNF512B, RSPH10B2, PLK4, ARMC2, CDC6, BARD1, FOXP3, RAB40B, GABPA, ACYP2, PPP1R12C, ARNT, UBE2L6, TEX30, FBXO5, PPCDC, SLC7A11, E2F1, CDADC1, BUB1, LRGUK, ZNF845, SMARCB1, UBAP2L, VCP, OSGIN1, BRWD3, CENPE, NADK2, GTF2H1, NDUFA13, SOX6, TTC38, CCZ1B, FAM50B, CDCA2, HNRNPR, CASP9, TAB2, PSMB1, RRM2, AIP, GALM, CCNB1, NDUFA6, MEOX1, NPIPA5, WDFY2, EEF1E1, RPP40, TTC39B, PSMA4, EVA1C, THAP2, ILF2, LSM1, SGCB, NOTCH2, CHST14, MICU1, P4HA2, CDT1, COPS5, TC2N, ATXN7L3B, DGAT1, ALG1L2, NCAPG2, ZNF439, ZNF44, DOCK5, OPTN, PGS1, RPS19BP1, ANKRD11, GPAT2, ISG15, RCC2, COPE, EVI5, VRK1, KIF18B, SDHAF2, CFAP70, GRPEL2, NSMCE2, MSH3, PFDN2, VPS41, PIGX, ZFP64, MAPK11, GPAT4, CASP7, FANCI, SCRN1, PABIR1, GPC1, EMB, POGLUT1, CCZ1, TNIP1, PGRMC1, CYB5D2, PYROXD1, CCAR1, ZNF189, ELP6, GRK5, SLBP, CCNA2, MXRA7, ANKRD13A, CLEC11A, HAUS6, MAGED4B, VAMP7, ACTR3, PCMT1, SNRNP40, COL24A1, ARHGAP11A, C3orf18, CMTM6, SNRPD1, INTS11, CCDC180, ZNF45, C2CD4D, LEF1, SELENOT, FOXK2, EXO5, CDCA4, DSCC1, SLC20A1, LMNB1, CUL4A, ZNF699, SPICE1, ALG6, BLVRB, TNRC6C, NDUFAF6, MELTF, HSPA14, ABRACL, TMEM151B, RAN, BATF, ZC3H12B, TLN2, ARHGAP15, RBBP8, OSBPL7, CTSW, TRUB1, COMMD2, KIF11, GPR25, KBTBD4, MYL12A, CLIC1, TMEM108, KLHL10, RFC3, ST3GAL5, SFMBT1, ADGRB1, RAB37, FRRS1, INTS2, EPB41L4A, SUMO2, ESYT1, PPP3CC, AOC1, AIMP1, ZNHIT3, USP6, HMGN4, WWP1, UTS2B, EFCAB8, GTF2IRD2, NEK2, RBM12B, ZFYVE16, SARDH, HNRNPK, MRC1, BAZ2A, GNAL, ARHGDIB, ECHDC3, TMEM237, PSMD8, GTF3C6, EHBP1, TSHZ2, PSMA2, HENMT1, PLEKHJ1, ATP5MG, PPP1R2, KIF5A, SMARCE1, PHF19, ZWILCH, SHCBP1, HCLS1, IFITM1, ZMAT2, ESM1, CAPRIN2, PA2G4, RNF181, CCNE2, GOT2, CDC20, PRTFDC1, CCDC9B, SLC7A8, SOAT1, FUT7, HEBP2, BTBD6, RASAL2, ENO1, RUFY2, KIF14, SNRNP25, NUSAP1, SNTA1

Column: 41467_2025_59308_MOESM8_ESM.xlsx-6_1_for_FigureS6B-Unnamed_9
Genes (105): SEMA4A, RNF19B, RARA, TNFSF14, DLG5, SMAD7, KIT, PODXL, TP53, PMAIP1, IL15RA, SMAD3, PIEZO1, BCL2L1, TNFAIP3, DPP4, PLCB1, ASS1, BCL6, IFNGR1, LAX1, IL18RAP, APOBEC3G, LMNB1, IL12RB1, LCP1, TUBB4B, FLNA, RUNX3, PRDM1, ITCH, ZC3H12A, CD59, CCL5, TGFB1, ANXA2, SH2B3, PRF1, ST3GAL4, CCR6, RUNX1, BLK, LGALS3, IL15, ABL1, RORA, TBX21, GNL1, CXCR4, MYADM, PRNP, RELB, IGF2, UNC13D, IL12RB2, SASH3, CD83, TICAM1, SCART1, EOMES, EMP2, BCL3, IL18R1, DNAJC3, LFNG, P4HB, C1QTNF1, ELF4, NLRC3, GAPDH, SERPINB9, C3, ZFP36L1, RORC, TMIGD2, SIT1, PTPRU, IRAK1, IL23R, IL27RA, SPINK5, NFAT5, ZBTB16, DTX1, MAP3K8, FYN, ULBP2, SDC4, PRR7, CTSH, CD151, RDX, CD81, NR4A3, TNF, SPN, DUSP10, WNT1, SLAMF7, GATA3, NCR3, IL23A, CFH, PNP, SOX13

Column: 41467_2025_59308_MOESM8_ESM.xlsx-6_1_for_FigureS6B-Unnamed_14
Genes (76): TGFB1, TMBIM1, CXCR6, EPHA4, QSOX1, FLNA, LAMA2, ANTXR1, COL7A1, TNFRSF1A, FKBP10, SDC1, RHOC, RDX, CCL5, EGFR, ADAMTS14, ICAM1, FSCN1, COL5A3, ADRB2, CCR2, CD81, COL4A2, NFKB2, CSF1, ADAM12, MPZL3, BCL3, TOR1A, ELF3, PDGFB, EZH2, SYT7, DPP4, OLFML2A, SPOCK2, COL4A1, ADAMTSL4, CCR1, IL23A, PTPRF, EPAS1, THBS1, SMOC1, IGF2, SCX, TNFRSF12A, MYADM, CD151, SPINK5, CXCR4, MCAM, COL15A1, NTN4, NPNT, FLT4, EPHA2, CCL20, FURIN, FERMT2, COLQ, LAMA3, COL5A1, MMP15, AGT, ITGA5, CTSH, PDGFA, ATOH8, ADAM15, COL4A5, SDC4, FOXC1, DDR2, COL12A1
